Gene lists read by software from the paper's tables and supplementary files (Rummagene). Names were converted to human gene symbols, whatever the organism studied; row order is not kept.

Genes (7): CYCS, GAPDH, GSDMD, HMGB1, IL18, IL1B, NLRP3
Column: 12672_2025_Article_2907.nxml-Table_1-Gene

Genes (57): AIM2, APIP, BAK1, BAX, CASP1, CASP3, CASP4, CASP5, CASP6, CASP8, CASP9, CHMP2A, CHMP2B, CHMP3, CHMP4A, CHMP4B, CHMP4C, CHMP6, CHMP7, CYCS, DHX9, ELANE, GPX4, GSDMA, GSDMB, GSDMC, GSDMD, GSDME, GZMA, GZMB, HMGB1, IL18, IL1A, IL1B, IL6, IRF1, IRF2, NAIP, NLRC4, NLRP1, NLRP2, NLRP3, NLRP6, NLRP7, NLRP9, NOD1, NOD2, PJVK, PLCG1, PRKACA, PYCARD, SCAF11, TIRAP, TNF, TP53, TP63, ZBP1
Column: 12672_2025_2907_MOESM4_ESM.xls-Table_S4-Gene

Genes (14): CASP8, CCR8, CD40, CXCL14, CYCS, GK2, GSDMD, HMGB1, IL18, IL1B, NLRP3, OMD, PRG2, SLC1A7
Column: 12672_2025_2907_MOESM4_ESM.xls-Table_S5-forest_map

Genes (17): BAX, CASP3, CHMP4B, CHMP7, CYCS, GSDMD, GZMA, HMGB1, IL18, IL1B, IRF2, NLRP2, NLRP3, NLRP6, NLRP9, NOD1, ZBP1
Column: 12672_2025_2907_MOESM4_ESM.xls-Table_S6-DEGs_Pyroptosis_Genes

Genes (6): CYCS, GSDMD, HMGB1, IL18, IL1B, NLRP3
Column: 12672_2025_2907_MOESM4_ESM.xls-Table_S6-6_common_elements_in_DEGs_Pyroptosis_and_forest_map

Genes (1740): A1BG, A1CF, A2M, AADAC, ABCC3, ABHD2, ABRACL, ACAA1, ACAA2, ACADM, ACADVL, ACAT1, ACP1, ACSM2A, ACSM2B, ACTA2, ACTB, ACTG1, ACTN4, ACTR2, ACTR3, ADAM9, ADGRL4, ADH1B, ADH1C, ADH5, ADI1, ADIRF, ADRM1, AFDN, AGPAT2, AGR2, AGT, AGTR1, AGXT, AHNAK, AHSG, AIF1, AIG1, AKAP9, AKR1A1, AKR1C1, AKR1C2, AKR1C3, AKR1C4, ALB, ALDH1A1, ALDH1L1, ALDH2, ALDH9A1, ALDOA, ALDOB, ALKBH7, AMBP, ANAPC11, ANAPC16, ANG, ANGPTL3, ANGPTL8, ANKRD10, ANKRD28, ANKRD37, ANO1, ANP32B, ANP32E, ANPEP, ANXA1, ANXA11, ANXA2, ANXA4, ANXA5, ANXA6, AP1S1, AP1S2, AP2M1, AP2S1, AP3S1, APCS, APH1A, APLP2, APOA1, APOA2, APOA5, APOB, APOC1, APOC2, APOC3, APOE, APOH, APOM, APP, APRT, AQP1, AQP9, AREG, ARF1, ARF4, ARF6, ARG1, ARGLU1, ARHGAP29, ARHGDIA, ARHGDIB, ARID5B, ARL2, ARL6IP1, ARL6IP4, ARL6IP5, ARLN, ARMC10, ARPC1A, ARPC1B, ARPC2, ARPC3, ARPC4, ARPC5, ARPC5L, ASAH1, ASGR1, ASGR2, ASL, ASPH, ASPN, ASS1, ATF4, ATF5, ATOX1, ATP1A1, ATP1B1, ATP5F1A, ATP5F1B, ATP5F1C, ATP5F1D, ATP5F1E, ATP5IF1, ATP5MC1, ATP5MC2, ATP5MC3, ATP5ME, ATP5MF, ATP5MG, ATP5MJ, ATP5MK, ATP5PD, ATP5PF, ATP5PO, ATP6AP2, ATP6V0B, ATP6V0E1, ATP6V1F, ATP6V1G1, ATRAID, AUP1, AURKAIP1, AZGP1, B2M, BAAT, BAD, BAIAP2L1, BANF1, BAX, BBLN, BCAM, BCAP31, BCL2L1, BET1, BEX3, BGN, BHMT2, BIRC5, BLOC1S1, BLVRB, BNIP3, BOLA3, BORCS7, BRI3, BRK1, BSG, BST2, BTF3, BTF3L4, BTG1, BTG2, BUB3, BUD31, BZW1, C11orf58, C12orf57, C12orf75, C19orf33, C19orf53, C1QBP, C1R, C1S, C1orf122, C1orf162, C2, C3, C4BPA, C4BPB, C8G, CACYBP, CALB1, CALCRL, CALD1, CALM1, CALM2, CALM3, CALR, CAMK2N1, CAMTA1, CANX, CAP1, CAPG, CAPN1, CAPN2, CAPZA1, CAPZA2, CAPZB, CARHSP1, CAST, CAT, CAV1, CAV2, CAVIN1, CAVIN3, CBR1, CBX3, CCDC107, CCDC85B, CCL20, CCL3, CCL4, CCL4L2, CCL5, CCN1, CCND1, CCNG1, CCNI, CCNL1, CCT3, CCT4, CCT6A, CD14, CD151, CD164, CD2, CD24, CD27, CD2AP, CD34, CD37, CD3D, CD3E, CD44, CD46, CD47, CD48, CD52, CD53, CD59, CD63, CD68, CD69, CD7, CD74, CD79A, CD81, CD83, CD9, CD93, CD99, CDA, CDC37, CDC42, CDH1, CDH5, CDK2AP2, CDK4, CDK6, CDKN1A, CDO1, CEACAM6, CEBPB, CEBPD, CERS2, CES1, CES2, CFB, CFDP1, CFH, CFHR1, CFI, CFL1, CFLAR, CHCHD10, CHCHD2, CHCHD5, CHLSN, CHMP2A, CHMP3, CHMP4B, CHPT1, CIAO2A, CIAO2B, CIB1, CIRBP, CISD1, CISD2, CISD3, CKB, CKLF, CKS1B, CKS2, CLDN10, CLDN4, CLDN5, CLDN7, CLEC14A, CLEC7A, CLIC1, CLK1, CLTA, CLTB, CLTC, CLU, CMPK1, CMTM6, CNBP, CNIH1, CNIH4, CNN3, CNOT7, CNPY2, COA3, COA4, COL18A1, COL1A1, COL1A2, COL3A1, COL4A1, COL4A2, COL6A1, COL6A2, COLEC11, COMMD6, COMT, COPE, COPS6, COPS9, CORO1A, COTL1, COX14, COX17, COX20, COX4I1, COX5A, COX5B, COX6A1, COX6B1, COX6C, COX7A1, COX7A2, COX7A2L, COX7B, COX7C, COX8A, COXFA4, COXFA4L2, COXFA4L3, CP, CPB2, CPS1, CRELD2, CRIP1, CRIP2, CRISPLD2, CRP, CRYAB, CSDE1, CSNK1A1, CSNK2B, CSRP2, CST3, CST6, CST7, CSTB, CTNNA1, CTNNB1, CTNND1, CTSA, CTSB, CTSD, CTSE, CTSL, CTSS, CTSZ, CTTN, CUTA, CXCL6, CXCR4, CXXC5, CYB5A, CYB5R3, CYBA, CYBB, CYC1, CYCS, CYP2D6, CYP3A5, CYRIB, CYSTM1, CYTIP, CYYR1, DAD1, DAZAP2, DBI, DCN, DCXR, DDIT3, DDIT4, DDOST, DDRGK1, DDT, DDX17, DDX18, DDX21, DDX3X, DDX5, DECR1, DEFB1, DEK, DERL3, DGCR6L, DGUOK, DHRS4L2, DNAJA1, DNAJB1, DNAJB6, DNAJB9, DNAJC1, DNAJC15, DNAJC8, DNPH1, DPM2, DPM3, DPP7, DPY30, DRAP1, DSG2, DSTN, DUSP1, DUSP2, DUSP23, DUSP6, DUT, DYNC1I2, DYNLL1, DYNLRB1, DYNLT1, EBP, ECH1, ECHDC2, ECHS1, ECI2, ECSCR, EDF1, EEF1A1, EEF1B2, EEF1D, EEF2, EFNA1, EGFL7, EGR1, EHD2, EI24, EID1, EIF1, EIF1AX, EIF2S2, EIF3A, EIF3E, EIF3F, EIF3G, EIF3H, EIF3I, EIF3J, EIF3K, EIF3L, EIF3M, EIF4A1, EIF4A2, EIF4B, EIF4E, EIF4EBP1, EIF4G2, EIF5, EIF5A, EIF5B, EIF6, ELF3, ELK3, ELOB, ELOC, EMC6, EMCN, EMP1, EMP3, ENG, ENO1, ENSA, ENY2, EPAS1, EPCAM, EPHB4, EPHX1, EPS8, ERGIC3, ERH, ERLEC1, ERO1A, ERP29, ESAM, ESD, ETFA, ETFB, ETHE1, ETS2, EVL, EXOSC4, EZR, F12, F2, FAAP20, FABP1, FADS1, FAH, FAM133B, FAM162A, FAM174C, FAM3C, FAU, FBXO2, FCER1G, FCGRT, FCRL5, FDPS, FGA, FGB, FGG, FGGY, FGL1, FGL2, FIS1, FKBP11, FKBP1A, FKBP2, FKBP8, FLNA, FLNB, FLT1, FMO3, FN1, FOS, FOSB, FOXP1, FRZB, FSTL3, FTH1, FTL, FUNDC2, FUOM, FUS, FXYD1, FXYD2, FXYD3, FXYD5, G0S2, GABARAPL2, GADD45B, GADD45GIP1, GAMT, GAPDH, GATM, GC, GCHFR, GCSH, GDF15, GDI2, GGH, GHITM, GIMAP4, GIMAP7, GJB1, GLMP, GLO1, GLRX, GLRX5, GLUL, GMFG, GNAI2, GNAS, GNB2, GNG11, GNG5, GPAA1, GPBP1, GPC3, GPRC5A, GPSM3, GPX1, GPX2, GPX3, GPX4, GRHPR, GRINA, GRN, GSN, GSTA1, GSTA2, GSTK1, GSTO1, GSTP1, GTF2H5, GTF2I, GTF3A, GUK1, GYPC, GZMA, H1-2, H2AC6, H2AJ, H2AZ1, H2AZ2, H3-3A, H3-3B, H4C3, HACD3, HAGH, HAO1, HAX1, HBA2, HBB, HCFC1R1, HCST, HEBP2, HERPUD1, HES1, HES4, HEXB, HGD, HIGD1A, HIGD2A, HINT1, HINT2, HLA-A, HLA-B, HLA-C, HLA-DMA, HLA-DPA1, HLA-DPB1, HLA-DQA1, HLA-DQB1, HLA-DRA, HLA-DRB1, HLA-DRB5, HLA-E, HM13, HMGA1, HMGB1, HMGB2, HMGCS2, HMGN1, HMGN2, HMGN3, HNMT, HNRNPA0, HNRNPA1, HNRNPA2B1, HNRNPA3, HNRNPC, HNRNPDL, HNRNPF, HNRNPH1, HNRNPK, HNRNPM, HNRNPR, HNRNPU, HP, HPD, HPGD, HPN, HPR, HPX, HRG, HSBP1, HSBP1L1, HSD17B10, HSD17B11, HSD17B6, HSP90AA1, HSP90AB1, HSP90B1, HSPA1A, HSPA1B, HSPA5, HSPA8, HSPA9, HSPB1, HSPD1, HSPE1, HSPG2, HSPH1, HYAL2, ICAM2, ICAM3, ID1, ID2, ID3, IDH1, IDH2, IDI1, IDS, IER2, IFI16, IFI27, IFI27L2, IFI30, IFI6, IFITM2, IFITM3, IGFBP2, IGFBP3, IGFBP4, IGFBP5, IGFBP7, IL2RG, IL32, IL6ST, INSIG1, INSR, IQGAP1, IQGAP2, IRF1, ISCU, ISG15, ISG20, ISOC2, ISYNA1, ITGA2, ITGA3, ITGA6, ITGB1, ITGB2, ITGB4, ITIH1, ITIH2, ITIH3, ITM2A, ITM2B, ITM2C, JCHAIN, JMJD1C, JPT1, JTB, JUN, JUNB, JUND, JUP, KDELR1, KDELR2, KHK, KIF5B, KLF6, KLK10, KLK11, KLK6, KLRB1, KNG1, KPNB1, KRIT1, KRT10, KRT17, KRT18, KRT19, KRT7, KRT8, KRTCAP2, KTN1, LAGE3, LAMB3, LAMC2, LAMP1, LAMP2, LAMTOR1, LAMTOR2, LAMTOR4, LAMTOR5, LAPTM4A, LAPTM5, LBH, LBP, LCN2, LCP1, LDB2, LDHA, LDHB, LEAP2, LEPROT, LEPROTL1, LGALS1, LGALS3, LGALS3BP, LGALS4, LHFPL6, LIMD2, LITAF, LMAN1, LMAN2, LMNA, LMO7, LMTK3, LPAR6, LPP, LRCH4, LRG1, LRPAP1, LRRC59, LRRFIP1, LSM2, LSM3, LSM4, LSM5, LSM7, LSP1, LSR, LST1, LTAP1, LTB, LY6E, LY96, LYPLA1, LYZ, MACROH2A1, MAL2, MALL, MANF, MAP1B, MARCKS, MARCKSL1, MASP2, MAT2A, MBOAT2, MCL1, MCM7, MCRIP2, MDH1, MDH2, MDK, MEA1, MEAF6, MEF2C, MET, METAP2, METTL26, MFGE8, MGMT, MGP, MGST1, MGST2, MGST3, MIB2, MICOS10, MICOS13, MIDN, MIEN1, MIF, MKI67, MLEC, MLF2, MMP24OS, MOCS2, MORF4L1, MORF4L2, MOSPD3, MPC1, MPC2, MPG, MPLKIP, MPST, MRFAP1, MRPL12, MRPL14, MRPL20, MRPL23, MRPL24, MRPL27, MRPL33, MRPL34, MRPL36, MRPL40, MRPL41, MRPL43, MRPL51, MRPL52, MRPL54, MRPL55, MRPL57, MRPS12, MRPS14, MRPS15, MRPS16, MRPS18B, MRPS21, MRPS33, MRPS34, MS4A6A, MS4A7, MSLN, MSN, MSRB2, MT-ATP6, MT-CO1, MT-CO2, MT-CO3, MT-CYB, MT-ND1, MT-ND2, MT-ND3, MT-ND4, MT-ND4L, MT-ND5, MT1E, MT2A, MTCH1, MTCH2, MTDH, MTPN, MTX1, MUC1, MYADM, MYDGF, MYH9, MYL12A, MYL12B, MYL6, MYL6B, MYL9, MYLK, MZB1, MZT2A, MZT2B, N4BP2L2, NAA10, NAA38, NACA, NAMPT, NAP1L1, NAPRT, NASP, NAXE, NBDY, NBEAL1, NBL1, NCOR2, NDFIP1, NDRG1, NDRG2, NDUFA1, NDUFA11, NDUFA12, NDUFA13, NDUFA2, NDUFA3, NDUFA5, NDUFA6, NDUFAB1, NDUFAF3, NDUFAF8, NDUFB1, NDUFB10, NDUFB11, NDUFB2, NDUFB3, NDUFB4, NDUFB5, NDUFB6, NDUFB7, NDUFB8, NDUFB9, NDUFC1, NDUFC2, NDUFS2, NDUFS4, NDUFS5, NDUFS6, NDUFS7, NDUFS8, NDUFV1, NDUFV2, NDUFV3, NEDD8, NENF, NET1, NEU1, NFIB, NFKBIA, NHERF1, NHERF2, NHP2, NICOL1, NKG7, NME1, NME3, NME4, NMT1, NONO, NOP10, NOP53, NOTCH3, NOTCH4, NPC2, NPDC1, NPM1, NQO1, NQO2, NR2F2, NR4A1, NR4A2, NRP1, NSA2, NT5C, NT5E, NTS, NUCB1, NUCB2, NUCKS1, NUCLEOLIN, NUDC, NUDT22, NUDT5, NUPR1, NUSAP1, OAZ1, OAZ2, OCIAD1, OCIAD2, ONECUT2, ORM1, ORM2, ORMDL2, OS9, OSGIN1, OST4, OSTC, P4HB, PA2G4, PABPC1, PAH, PAIP2, PAK2, PALMD, PAPOLA, PARK7, PAXX, PCBD1, PCBP1, PCBP2, PCLAF, PCNP, PDAP1, PDCD5, PDE4B, PDGFRB, PDIA3, PDIA4, PDIA6, PDLIM1, PDZK1IP1, PEBP1, PECAM1, PERP, PET100, PFDN2, PFDN4, PFDN5, PFN1, PGAM1, PGF, PGK1, PGLS, PGRMC1, PHB1, PHB2, PHGR1, PHLDA1, PHLDA2, PHPT1, PHYH, PIH1D1, PIM2, PIN4, PKIG, PKM, PLAAT3, PLAAT4, PLAC9, PLAUR, PLEC, PLEKHJ1, PLG, PLIN2, PLOD2, PLP2, PLPP1, PLPP3, PLPP5, PLVAP, PMEPA1, PMVK, PNISR, PNKD, PNRC1, PODXL, POLE4, POLR1D, POLR2E, POLR2F, POLR2H, POLR2I, POLR2J, POLR2K, POLR2L, POMP, PON1, PON2, POP7, POR, PPA1, PPDPF, PPIA, PPIB, PPIC, PPP1CA, PPP1CB, PPP1CC, PPP1R14A, PPP1R14B, PPP1R15A, PPP1R16A, PPP1R35, PPP4C, PRAP1, PRCP, PRDM1, PRDX1, PRDX2, PRDX3, PRDX4, PRDX5, PRDX6, PRELID1, PRKAR1A, PROC, PRR13, PRRC2C, PRSS3, PRXL2A, PSAP, PSMA1, PSMA2, PSMA3, PSMA4, PSMA7, PSMB1, PSMB2, PSMB3, PSMB4, PSMB5, PSMB6, PSMB7, PSMB8, PSMB9, PSMC5, PSMD4, PSMD8, PSME1, PSME2, PSMG3, PTGES3, PTGR1, PTMA, PTMS, PTP4A1, PTP4A2, PTP4A3, PTPN12, PTPRB, PTPRC, PTTG1, PTTG1IP, PUF60, PXMP2, PYCARD, PYURF, QPRT, QSOX1, RAB11A, RAB13, RAB1A, RAB25, RAB2A, RAB4A, RAB5C, RAB5IF, RAB7A, RABAC1, RAC1, RAC2, RACK1, RAD23A, RALA, RALBP1, RALY, RAMP1, RAMP2, RAMP3, RAN, RANBP1, RARRES2, RASSF7, RBBP4, RBCK1, RBM3, RBM39, RBM8A, RBMX, RBP1, RBP4, RBP7, RBX1, RDX, REEP3, REEP5, REEP6, RER1, REX1BD, REXO2, RGS1, RGS2, RGS5, RHEB, RHOA, RHOB, RHOC, RHOD, RIDA, RIOK3, RNASE1, RNASEH2C, RNASET2, RNF181, RNF187, RNF5, RNF7, RNH1, ROMO1, RPA3, RPL10, RPL10A, RPL11, RPL12, RPL13, RPL13A, RPL14, RPL15, RPL17, RPL18, RPL18A, RPL19, RPL21, RPL22, RPL22L1, RPL23, RPL23A, RPL24, RPL26, RPL27, RPL27A, RPL28, RPL29, RPL3, RPL30, RPL31, RPL32, RPL34, RPL35, RPL35A, RPL36, RPL36A, RPL36AL, RPL37, RPL37A, RPL38, RPL39, RPL4, RPL41, RPL5, RPL6, RPL7, RPL7A, RPL8, RPL9, RPLP0, RPLP1, RPLP2, RPN2, RPS10, RPS11, RPS12, RPS13, RPS14, RPS15, RPS15A, RPS16, RPS17, RPS18, RPS19, RPS19BP1, RPS2, RPS20, RPS21, RPS23, RPS24, RPS25, RPS26, RPS27, RPS27A, RPS27L, RPS28, RPS29, RPS3, RPS3A, RPS4X, RPS4Y1, RPS5, RPS6, RPS7, RPS8, RPS9, RPSA, RRBP1, RSL1D1, RSL24D1, RSRP1, RTN3, RTN4, RTRAF, RWDD1, S100A10, S100A11, S100A13, S100A14, S100A16, S100A4, S100A6, S100A8, S100A9, S100P, SAP18, SAR1A, SAR1B, SARAF, SAT1, SAT2, SBDS, SCAND1, SCARB1, SCCPDH, SCD, SCOC, SCP2, SDC1, SDC2, SDC4, SDCBP, SDCCAG8, SDF2L1, SDF4, SDHAF3, SDHB, SDHC, SDHD, SDS, SEC11A, SEC11C, SEC14L1, SEC61A1, SEC61B, SEC61G, SEC62, SEL1L, SELENBP1, SELENOH, SELENOK, SELENOM, SELENOP, SELENOS, SELENOT, SELENOW, SEPTIN4, SEPTIN7, SERBP1, SERF2, SERINC2, SERP1, SERPINA1, SERPINA4, SERPINA5, SERPINA6, SERPINB6, SERPINC1, SERPIND1, SERPINF1, SERPINF2, SERPING1, SERPINH1, SERTAD1, SET, SF3B1, SF3B2, SF3B5, SF3B6, SFPQ, SFT2D1, SFTA2, SH3BGRL, SH3BGRL3, SH3YL1, SHMT2, SIGIRR, SIVA1, SKP1, SLC12A2, SLC16A3, SLC22A1, SLC25A3, SLC25A39, SLC25A4, SLC25A5, SLC25A6, SLC2A1, SLC2A2, SLC2A3, SLC39A1, SLC39A4, SLC40A1, SLIRP, SLPI, SMC4, SMDT1, SMIM14, SMIM22, SMIM26, SMIM7, SMS, SNF8, SNRPB, SNRPB2, SNRPC, SNRPD1, SNRPD2, SNRPD3, SNRPE, SNRPF, SNRPG, SNRPN, SNU13, SNX3, SOCS3, SOD1, SOD2, SOD3, SON, SORD, SOX4, SPAG4, SPARC, SPARCL1, SPATS2L, SPCS1, SPCS2, SPCS3, SPG21, SPI1, SPINK1, SPINT1, SPINT2, SPP1, SPRY1, SPTBN1, SPTSSA, SQSTM1, SRGN, SRI, SRP14, SRP9, SRRM1, SRRM2, SRSF10, SRSF11, SRSF2, SRSF3, SRSF5, SRSF7, SRSF9, SSBP1, SSR1, SSR2, SSR3, SSR4, SSU72, ST13, STARD10, STAT3, STK24, STMN1, STMP1, STOM, STOML2, STRAP, STUB1, STX7, SUB1, SUCLG1, SULT2A1, SUMO1, SUMO2, SUMO3, SUPT4H1, SYF2, SYNGR2, SYPL1, TACC1, TACSTD2, TAF1D, TAF7, TAGLN, TAGLN2, TALDO1, TAT, TAX1BP1, TBCA, TCEA1, TCEA3, TCEAL4, TCEAL9, TCF4, TDO2, TECR, TENT5C, TES, TESC, TF, TFF1, TFF2, TFPI, TGFB1I1, TGFBR2, THY1, TIMM10, TIMM13, TIMM8B, TIMP1, TIMP2, TIMP3, TINAGL1, TLE5, TM2D1, TM4SF1, TM4SF4, TM7SF2, TM9SF2, TM9SF3, TMA7, TMBIM1, TMBIM4, TMBIM6, TMCO1, TMED10, TMED2, TMED3, TMED9, TMEM123, TMEM134, TMEM141, TMEM147, TMEM14A, TMEM14B, TMEM14C, TMEM160, TMEM167A, TMEM176A, TMEM176B, TMEM179B, TMEM204, TMEM205, TMEM208, TMEM219, TMEM230, TMEM256, TMEM258, TMEM50A, TMEM54, TMEM59, TMEM9, TMSB10, TMSB4X, TMT1A, TNFRSF12A, TNFRSF17, TNNT1, TOB1, TOMM20, TOMM22, TOMM7, TOP1, TOR1AIP2, TPD52, TPI1, TPM1, TPM2, TPM3, TPM4, TPPP3, TPT1, TRA2B, TRAM1, TRAPPC1, TRAPPC2L, TRIP6, TRIR, TRMT112, TSC22D1, TSC22D3, TSC22D4, TSPAN13, TSPAN8, TSPO, TST, TSTD1, TTR, TUBA1A, TUBA1B, TUBB, TUBB4B, TUFM, TXN, TXN2, TXNDC15, TXNDC17, TXNIP, TXNL4A, TYMP, TYMS, TYROBP, UBA52, UBB, UBC, UBE2B, UBE2C, UBE2D2, UBE2D3, UBE2E3, UBE2I, UBE2J1, UBE2L3, UBE2N, UBL5, UBXN1, UBXN4, UFC1, UFM1, UGP2, UGT2B15, UGT2B4, UPP1, UQCC2, UQCR10, UQCR11, UQCRB, UQCRC1, UQCRFS1, UQCRH, UQCRQ, UXT, VAMP2, VAMP5, VAMP8, VAPA, VCX2, VDAC1, VDAC2, VIM, VKORC1, VMP1, VPS28, VPS29, VTN, VWF, WASF2, WDR1, WDR45B, WDR83OS, WFDC2, WSB1, WWTR1, XBP1, XRCC5, YBX1, YBX3, YIF1A, YIPF3, YPEL5, YWHAB, YWHAE, YWHAG, YWHAQ, YWHAZ, ZC3H15, ZFAND5, ZFP36, ZFP36L1, ZFP36L2, ZKSCAN1, ZNF593, ZNF655, ZNF706, ZNF90, ZNHIT1
Column: 12672_2025_2907_MOESM4_ESM.xls-Table_S7-gene

Paper: PMC12167226
